Paper: PMC9528698 (part 47 of 51)
Source: Rummagene, which extracts columns of genes from supplementary tables. Genes are given as human symbols even where the study used another organism, and not in the table's order.

Column: NIHMS1835045-supplement-Supp_table_31.xlsx-control_PVneg-Gene
Genes (338): ACSS3, ACTC1, ACTN2, ADGRG2, ADH1B, ADHFE1, ADIRF, AGBL5, AGT, AIMP2, AK5, AKAP19, ALG3, ALPK2, ANGPTL1, ANGPTL4, ANKRD2, APOBEC2, APOE, ARFRP1, ARL4A, ARL4D, ART4, ATP1A2, ATP1B1, ATP5MC1, ATP5MJ, B4GALNT3, BCL2L14, BCO2, BLOC1S4, BMPR1A, C12orf60, C14orf119, C14orf180, C1R, CACNB2, CAP2, CASQ2, CBR1, CBX3, CCDC141, CCDC196, CCDC9B, CCL2, CCL21, CD34, CD38, CD63, CDC26, CDC37, CDH2, CEBPB, CENPT, CIAPIN1, CKM, CKMT2, CLCF1, CLEC14A, CLTB, CMYA5, COQ10A, CORIN, COXFA4L2, CPTP, CRISPLD2, CSDC2, CTNNA3, CTSL, CYC1, CYP4X1, CYP4Z1, DDAH1, DDR2, DES, DMD, DNAJC19, DPH3, ECM1, EEF1B2, EFNA5, EFNB1, EID1, EIF3K, EMC6, EMCN, ENO1, ENO3, ENOX1, ERP29, ESR2, ESRRG, EYA4, FADS3, FAHD1, FAM167B, FAM229B, FBXO40, FEZ2, FHL2, FHOD3, FITM2, FLNC, FSD2, G0S2, GALE, GALNT17, GGT7, GIMAP7, GRIK1, GTF2A2, H2AJ, HACD1, HEXIM1, HIC1, HIGD1B, HINT1, HMGN3, HS3ST1, HSPB3, HSPB7, IDH2, IFRD2, IGFBP7, JTB, KCNIP1, KCNJ1, KCNQ1, KLHL31, LACTB2, LDB3, LIPE, LMO7, LPAR6, LRRC39, LRRTM3, LSM5, LYG2, M6PR, MAP1B, MAP3K8, MARCKSL1, MCOLN1, MCRS1, MDH1, MEGF11, MEIS2, MEOX1, MGST1, MLIP, MLX, MPDU1, MPG, MRPL16, MRPL57, MRPS14, MRPS16, MRPS34, MRPS7, MYBPC3, MYDGF, MYH6, MYH7, MYL6, MYL9, MYLK3, MYO18B, MYOCD, MYOM1, MYOM2, MYOM3, MYPN, NAT9, NCAM1, NDUFA2, NDUFB3, NDUFS7, NDUFS8, NEXN, NFE2L3, NIT2, NLGN1, NQO2, NR2F2, NRN1, NRXN1, NUDCD2, NUDT22, ORMDL1, PACC1, PACRG, PALLD, PDE1A, PDE4DIP, PDGFRB, PDHB, PEBP4, PFKFB2, PFKM, PGAM1, PGAM2, PGCKA1, PGM1, PIM3, PKP2, PLAC9, PLCD1, PLET1, PLIN5, PLPP7, PLS3, PNRC1, PNRC2, POLR2M, PPFIA3, PPL, PPP1R3B, PRB2, PRKAA2, PROX1, PRRG2, PRXL2A, PRXL2C, PSMC4, PSMD7, PTP4A3, RAD23A, RAMP1, RARB, RBM20, RBM24, RBP1, RDH14, REDIC1, REEP1, REEP2, RETREG1, RGS5, RIC3, RIPOR3, RNF212B, RNH1, RPL14, RPLP0, RPLP1, RPS19BP1, RPS6KL1, RPS7, RRAD, RTN4RL1, RYR2, S100A6, SAT2, SCN5A, SCNM1, SCPEP1, SERPINB1, SERPINE3, SGCD, SLC16A7, SLC25A3, SLC25A4, SLC29A1, SLC38A1, SLC39A1, SLC47A1, SLC4A3, SLC7A6OS, SLC8A1, SMYD1, SNCG, SNRPE, SOX4, SPCS2, SPHKAP, SPMIP2, SPRTN, SPSB3, SREBF1, SRSF10, STAG3, SULT1A1, SUMF2, SURF1, SYF2, SYNM, SYP, TACO1, TAF7, TAGLN, TBX20, TCAP, TCEAL9, TECRL, TENM2, THAP7, THSD4, TIMM8B, TIMP1, TINAGL1, TM4SF18, TMEFF2, TMEM178B, TMEM179B, TMEM192, TMEM208, TMEM223, TMEM26, TNNT2, TOB1, TPM2, TRDN, TRIM54, TRIR, TRMT10C, TRPM3, TSN, TSPO, TSSC4, TTN, TUBA1B, TUBB, TUBB4B, UBE2J1, UBXN1, UFC1, UQCRC1, UQCRFS1, UTP3, VSIR, XBP1, XIRP2, ZFAND2B, ZNF22, ZNF425, ZNF428, ZNF7, ZNF821

Column: NIHMS1835045-supplement-Supp_table_31.xlsx-control_RBM20-Gene
Genes (74): A2M, AK5, AKAP19, APOBEC2, ATP1B1, B4GALNT3, BMPER, BTN3A2, CALCRL, CBR1, CCDC196, CCL2, CD34, CDH13, CHRM3, CORIN, CSGALNACT1, CTSC, DNAJC19, DYSF, EMCN, ERP29, FAHD1, FGF12, G0S2, GASK1B, GUCY1A1, GUCY1A2, HS3ST1, INHBA, KLHL4, LBH, LMO7, LPAR6, MEGF11, MEIS2, MEST, MRPS33, MT-ND6, MYH6, NCEH1, NR2F2, OPCML, PATL2, PLAG1, PNRC1, POF1B, PPP1R3B, PRXL2C, PSEN2, PTER, PTGIS, PTP4A3, REEP2, RGS5, RHBDL2, RIC3, RTN4RL1, SLC12A2, SLC25A21, SMYD1, SOX5, TBX20, TENT5A, THSD4, TIMM8B, TM4SF18, TMC1, TMEM108, TMEM26, TNFSF10, TRDMT1, ZNF22, ZNF608

Column: NIHMS1835045-supplement-Supp_table_31.xlsx-control_TTN-Gene
Genes (323): A2M, ACSM6, ACTA2, ACTB, ADAMTS6, ADGRE5, ADH1B, ADIRF, AGT, AK5, AKAP19, AKR1C3, ANGPTL1, ANXA1, AP2M1, APOD, APOE, APOL1, ARFRP1, ARL16, ARRDC3, ASRGL1, ATP2C2, ATP6V1F, ATRAID, B4GALNT3, BANK1, BMPER, C11orf96, C1GALT1C1, C1R, C2CD4B, C7, C8orf34, CADM2, CALCRL, CAV1, CAV2, CAVIN3, CBR1, CCDC196, CCDC85B, CCDC9B, CCL2, CCND1, CD34, CD63, CDC25B, CDH13, CEACAM1, CFD, CHODL, CITED2, CLEC14A, CLEC2B, CLIC1, CLNK, COXFA4L2, CSF1, CSRP2, CST3, CTSB, CXCL12, CXCL17, CYBC1, CYGB, DACH1, DAD1, DARS2, DCN, DDX39A, DOK5, DPM3, DYSF, EBNA1BP2, ECM1, EFNB1, EFR3B, EHD1, EMCN, EMP3, ENAH, ENO1, EPHA3, ERH, ERP29, ESR1, ESR2, ETS2, FAAP20, FABP4, FABP5, FADS3, FAM167B, FCN3, FEZ2, FIRRM, FKBP14, FKBP2, FTL, FUOM, GABRR2, GADD45GIP1, GALE, GASK1B, GIMAP4, GIMAP7, GLOD4, GNAI1, GNG11, GPAA1, GPRC5B, GRID2, GRIK1, GRINA, GSS, GSTK1, GSTP1, GUCY1A2, H1-0, H2AJ, H2AZ1, HIC1, HIGD1B, HLX, HMCN1, HNRNPA0, HRCT1, HSP90B1, HTATIP2, ICAM1, IFI27, IFIT2, IFITM2, IGFBP5, IGFBP7, INHBA, INO80D, IQCK, ISCA2, ISOC1, JAK3, JTB, KCNJ1, KDR, KITLG, LACTB2, LAP3, LGALS3, LPAR6, LRRC9, LY96, LYSMD2, M6PR, MAGEH1, MAP3K8, MCRS1, MEGF11, MEOX1, MEST, MGP, MMRN2, MOB4, MRPL28, MRPS14, MRPS34, MYCT1, MYH6, MYL6, MYLIP, NAGLU, NBL1, NDUFA12, NFE2L3, NMI, NOP10, NOVA1, NPC2, NR2F2, NR5A2, NRN1, NUDT14, NUPR1, OCIAD2, OLFML2A, PCBP1, PDIA4, PEX10, PFN1, PGCKA1, PIK3C2G, PIM3, PLA1A, PLET1, PLK2, PLS3, PNRC1, POLR2M, PPIA, PPIB, PPP1R14A, PPP1R3B, PPP1R3C, PRB2, PRDX1, PRRG2, PRXL2A, PRXL2C, PSAP, PSEN2, PSMA4, PSMC5, PTGER4, PTGES2, PTMA, PTP4A3, PYURF, PZP, RAB13, RABAC1, RAMP3, RANBP1, RASSF9, RBP1, RBX1, RCN1, REEP2, RGS16, RGS5, RHBDD3, RHBDL2, RNASE1, RNF181, RNF212B, RPL11, RPL13A, RPL18, RPL3, RPLP0, RPLP1, RPLP2, RPS14, RPS15, RPS18, RPS25, RPSA, S100A10, S100A11, S100A4, S100A6, SAT2, SCPEP1, SDF2L1, SELE, SELENOK, SELENOM, SEMA3A, SERPINB1, SERPINF1, SERPINH1, SFXN3, SH3BGRL3, SLC25A21, SLC26A2, SLC29A1, SLC39A1, SLC3A2, SLC47A1, SLC52A2, SMIM29, SNCG, SNRPG, SPARC, SPDYE2, SPHK1, SREBF1, SSR4, SULT1A1, SUMF2, SYF2, SYNE2, TBX3, TCEAL1, TCEAL9, TEX14, TIMP1, TINAGL1, TLNRD1, TM4SF1, TM4SF18, TMEM108, TMEM160, TMEM161A, TMEM178A, TMEM26, TMEM47, TMEM88, TMSB4X, TNFSF10, TPP1, TRIB2, TRIML2, TSPO, TSPYL1, TSSC4, TUBA1B, TUBB, TXN, UBE2J1, UBXN8, VAMP5, VCAM1, VEPH1, VIM, VSIR, XKR4, ZFAND2B, ZFP36L2, ZNF264, ZNF281, ZNF385D, ZNF428, ZNF608

Column: NIHMS1835045-supplement-Supp_table_40.xlsx-LMNA_control-Gene
Genes (513): A2M, ABAT, ABTB3, ACACB, ACOT11, ACP6, ACSS3, ACVR2B, ACYP2, ADAMTS10, ADCY9, ADGRA3, ADGRG6, AHDC1, AHNAK, AKR1B1, ALCAM, ALDH1A1, ALOX15B, AMFR, ANKRA2, ANKRD11, ANKRD33B, ANKRD36C, ANKRD44, ANTXR1, APH1B, APMAP, ARHGAP10, ARHGAP12, ARHGAP17, ARHGEF10L, ARID1B, ARRDC2, ARRDC3, ARRDC5, ATF6, ATOSA, ATP8A1, AUH, AXL, AZI2, BACH2, BATF3, BCAS3, BCR, BEND6, BLTP1, C10orf105, C5, C9orf153, CALCRL, CARS2, CAT, CBLB, CCDC146, CCDC7, CCDC92, CCND3, CCNG2, CCNY, CCR7, CD1C, CD247, CD302, CD99, CEACAM4, CEBPD, CELF2, CEP120, CEP290, CEP95, CERS6, CHKA, CHORDC1, CHPT1, CLEC4E, CLHC1, CLMN, CNOT6L, CNRIP1, CNST, CNTRL, COBLL1, COL9A2, CPD, CPM, CPSF6, CPT1A, CREB3L2, CREBRF, CRISPLD2, CSF1R, CSGALNACT1, CTDSPL, CXCR4, CYTIP, DAPK1, DCK, DGKH, DICER1, DLG2, DNAJB6, DOCK5, DORIP1, DTNA, DUSP16, DUSP18, ECHDC3, EFCAB13, EGFR, EGR1, EHD3, EIF4E3, ELL2, ELMO1, ENGASE, EPHB1, ERI3, ERMN, EZR, FAM117B, FAM120B, FAM153A, FAM174B, FAM185A, FAM241A, FAR2, FBRSL1, FBXO31, FBXO7, FCGR2B, FCHSD2, FHIT, FMN1, FOCAD, FOSB, FOXN3, FOXO1, FRAT1, FRRS1, FTCDNL1, FYN, GAB1, GALNT14, GALNT2, GALNTL6, GARNL3, GCLC, GFOD1, GLIS3, GLYATL1, GNB5, GNG7, GNPTAB, GPATCH2L, GRAMD1B, GRB10, GREB1, GRK3, HBB, HBP1, HECTD4, HERC3, HERPUD1, HERPUD2, HGF, HHAT, HLA-DPB1, HNRNPU, HNRNPUL1, HP1BP3, HSP90AA1, HSPH1, IER5, IFIH1, IFT140, IGF1R, IMMP2L, INPP4B, INPP5A, INSR, IRF2BP2, IRF3, ISCA1, ISG20, ITPK1, ITPR1, JADE2, JAK1, JMY, JUN, KAT2B, KAT6A, KCNAB2, KCTD1, KCTD3, KDM4B, KIAA0513, KIF16B, KIZ, KLF7, KLF9, KLHL24, KLHL6, L3MBTL4, LAMB2, LDLRAD4, LEMD3, LEPROTL1, LMF1, LMOD2, LONRF1, LPAR2, LRBA, LRFN1, LRIG1, LRRK2, LY9, LYST, MACROD1, MACROH2A1, MAEA, MAN1A1, MAN2A1, MAP2K5, MAP3K6, MARCHF8, MAST4, MAT2B, MBNL2, MBOAT2, MED13L, MEGF6, MFSD1, MGAT5, MIS18BP1, MITF, MKNK2, MLH3, MOB2, MPP7, MS4A14, MS4A4E, MSANTD2, MSI2, MTCL1, MTMR4, MTURN, MXD4, MXI1, MYB, MYCBP2, NBEA, NBN, NBPF26, NCK2, NCOA3, NCOA4, NDRG1, NFATC1, NGLY1, NHLRC2, NHSL1, NIN, NLRP1, NLRP3, NOL4L, NOTCH2, NPHP4, NPIPB5, NPPA, NR4A1, NREP, NUB1, NUDT16, NXF1, OGFRL1, OTUD5, P2RY13, P2RY8, PABPC4, PALD1, PAPOLG, PARP10, PARP4, PATZ1, PCDH9, PCID2, PCTP, PCYOX1L, PDCD4, PDE3B, PDE7A, PDGFB, PDGFC, PDK4, PECAM1, PELI2, PER1, PFKFB4, PGGHG, PHETA1, PHF10, PHLPP1, PIAS2, PICALM, PIEZO1, PIK3IP1, PILRB, PIP4K2A, PIP5K1B, PIPOX, PIWIL4, PKP2, PLA2G7, PLCB1, PLD4, PLEKHA1, PLEKHA2, PLIN2, PMS1, PNPLA7, PPFIBP2, PPM1B, PPM1K, PRELID2, PREX1, PRIMPOL, PRKAR2B, PRKCE, PRKCH, PSMA1, PSME4, PSTPIP2, PTEN, QTMAN, RAB11FIP3, RAB31, RALGPS2, RANBP17, RASSF8, RB1CC1, RBP7, RCSD1, RGPD2, RHOBTB3, RIN3, RMND5A, RNF115, RNF144A, RNF144B, RPS6KA2, RTN4RL1, RUNX2, RYBP, S100Z, SAP25, SARAF, SCAMP1, SDCBP, SERPINF2, SETD3, SFXN5, SGK1, SH3BP5, SHMT1, SIN3B, SIRT1, SIRT5, SLC12A2, SLC15A2, SLC18B1, SLC19A2, SLC22A15, SLC25A27, SLC35E3, SLC38A1, SLC44A2, SLC6A6, SLITRK4, SMAD3, SMAD4, SMAP2, SMARCA2, SMCHD1, SMIM3, SMYD4, SNCAIP, SNED1, SNRNP70, SNTB1, SNX10, SNX25, SNX33, SOCS2, SORL1, SORT1, SP4, SPATA9, SPATC1, SPATS2L, SRGAP1, SRGAP2, SRGAP2B, SSBP2, ST6GAL1, STARD9, STK24, STK39, STPG2, STXBP5, SUPT3H, SUSD6, SYCP3, SYNE3, TAF4B, TAFA2, TAMALIN, TANC2, TARS3, TBC1D1, TBC1D15, TBCK, TBXAS1, TCF7L1, TDRD7, TEX2, TFCP2L1, TGFBRAP1, THRA, TIMP3, TLR2, TLR5, TM6SF1, TMED10, TMEM131L, TMEM255B, TMEM64, TNIP1, TPD52, TRAF5, TRIM22, TRIM24, TRIM7, TRIO, TRPC1, TSC22D2, TSC22D3, TSHR, TSHZ1, TSNARE1, TSPAN14, TTC3, TTC32, TUT4, TXN, TXNIP, UACA, UBALD2, UBN2, UBTD2, ULK1, UPF1, URI1, USP24, USP28, UST, UTRN, UVSSA, VAPA, VCAM1, VSIR, WASF2, WASHC2A, WASHC4, WDR27, WDR36, WDR48, WFS1, WIPI2, WWC3, XG, XPR1, XYLT1, YAF2, YPEL2, YPEL5, ZBTB16, ZC3H12D, ZCCHC14, ZCCHC7, ZDHHC14, ZDHHC21, ZFAND5, ZFP28, ZFP36L2, ZHX2, ZMAT1, ZMIZ1, ZMYND11, ZNF117, ZNF189, ZNF263, ZNF331, ZNF420, ZNF507, ZNF627, ZNF667, ZNF706, ZNF84, ZNF846, ZNF891

Column: NIHMS1835045-supplement-Supp_table_40.xlsx-PKP2_control-Gene
Genes (416): A2M, ABLIM2, ACACB, ACOT11, ACSL3, ACYP2, ADAMTS10, ADCY9, ADGRA3, ADGRB3, ADGRG6, ADM, AHDC1, AHNAK, AKAP13, AKR1B1, ALDH1L2, ALDH2, ALOX15B, ANAPC16, ANKRD22, ANKS1A, AP2A2, APBB2, APH1B, ARHGAP42, ARHGEF10L, ARID1B, ARL15, ARRDC2, ARRDC3, ASB9, ASCC1, ATF6, ATP2B4, AUH, AXL, AZI2, AZIN1, B4GALNT3, BATF3, BTBD9, C5, CACNB4, CALCOCO2, CAVIN2, CBR4, CCDC146, CCDC40, CCND3, CCNY, CD163, CD1C, CD302, CD53, CD99, CEACAM4, CEBPD, CELF2, CEP126, CEP192, CERS6, CHID1, CHKA, CHPT1, CLDN15, CLEC4E, CNNM2, CNRIP1, CNTRL, COL9A2, CPD, CPEB3, CPM, CPNE4, CPQ, CPSF6, CRISPLD2, CRTC1, CSGALNACT1, CTDSPL, CTTNBP2, CXCR4, CYP4B1, D2HGDH, DAAM1, DAAM2, DAPK1, DCAF6, DCK, DDIT4, DERA, DIP2C, DLG2, DLGAP2, DOCK11, DOCK5, DSN1, DTNA, DTX2, DUSP1, DUSP18, EBI3, EGFR, EHBP1, EHD3, EIF4E3, ELL2, ELMO1, ELOVL6, ENGASE, ENOX2, ESYT2, EVA1C, EZR, FAH, FAM111A, FAM117B, FAM149A, FAM153A, FAM174B, FAM185A, FAR2, FGD2, FGD4, FGL2, FKBP5, FMN1, FMO2, FOS, FOXN3, FOXO1, FOXP1, FRAT1, FYN, GAB1, GADD45B, GADD45G, GALNT2, GAREM1, GARNL3, GFOD1, GLCCI1, GLIS3, GNB5, GPATCH2L, GPD1L, GPR12, GRAMD2B, GRB10, GREB1, GRK3, HBA1, HBA2, HBB, HCLS1, HECTD4, HERPUD1, HLA-B, HLA-C, HNRNPUL1, HS3ST3B1, HTRA1, HYAL1, HYAL2, IER5, IFNGR1, IGF1R, IGFBP3, IGSF21, IMMP2L, INPP5A, INSR, INTS10, IQCJ-SCHIP1, IQSEC3, IRF2BP2, ISG20, ITPK1, JADE2, JUN, KAT2B, KAT6A, KATNAL2, KCTD3, KIAA0513, KIF17, KLF12, KLF2, KLF4, KLF7, KLF9, KLHL24, LDLRAD4, LEPROTL1, LHFPL6, LMO1, LMOD2, LONRF1, LRBA, LRRK2, MACROH2A1, MAN1A1, MAN2A1, MAP3K6, MARVELD1, MED13L, MEGF9, MGST2, MIS18BP1, MKNK2, MPP7, MPPED2, MPRIP, MRC1, MRPL41, MS4A4A, MS4A4E, MS4A6A, MT2A, MXD4, NBEA, NBPF26, NCOA3, NFIA, NFKBIA, NHLRC2, NHSL1, NIPBL, NOTCH2, NRBP2, NUDT16, OGA, OGFRL1, PALD1, PAPLN, PAPOLG, PARP10, PARP16, PCF11, PCTP, PDE3B, PDE4D, PDGFB, PDGFC, PDK4, PECAM1, PER1, PES1, PHLPP1, PIAS2, PICALM, PIEZO1, PKP2, PLEKHA1, PLEKHA2, PLS1, PLXND1, PMS1, PPARGC1B, PPFIBP2, PPM1L, PPP2R5A, PRELID2, PRIMPOL, PRKAR2B, PRKCE, PRKCH, PSMA1, PSME4, PSTPIP2, PTEN, PTPN13, PTPN18, PTPRG, PTPRT, RANBP17, RCAN1, RCSD1, RERE, RGP1, RGS1, RHOB, RHOBTB3, RIN3, RNF115, RNF144B, ROCK1, RPS6KA2, RTN4RL1, RUFY4, RUMY4, RYBP, SARAF, SCN7A, SEMA6D, SERPINF2, SERPINI2, SESN1, SFMBT1, SFXN5, SGCD, SGK1, SGMS1, SH3BP5, SH3TC1, SHMT1, SIRT5, SKIC3, SLC15A2, SLC19A2, SLC22A23, SLC35D2, SLC35E3, SLC44A2, SLCO3A1, SLITRK4, SLTM, SMAP2, SMARCA2, SMCHD1, SMIM3, SMYD4, SNCAIP, SNX10, SNX25, SOCS1, SORT1, SPATA9, SPATC1, SPATS2L, SPTLC2, SRGAP1, SRGAP2, SRGAP2B, SRGAP2C, SSH2, ST8SIA5, STK24, STXBP6, STYXL1, SUPT3H, SUSD6, SYCP3, SYNE3, TAF4B, TAGLN, TBC1D12, TBC1D15, TBXAS1, TCF12, TCF7L1, TDRD10, TECR, TET3, TFCP2L1, THRB, TIMP3, TLE1, TM6SF1, TMEM255B, TMSB10, TMT1A, TMTC1, TNFRSF21, TNS2, TPK1, TPM1, TRAF5, TRIM22, TRIM7, TRMT9B, TRPC1, TSC22D3, TSHR, TUT4, TXN, TXNIP, UACA, UBALD2, UBC, USP24, UST, VAPA, VSIR, WASF2, WASHC2A, WASHC2C, WASHC4, WDR36, WDR41, WDR81, WFS1, WNT5B, WWC3, XAF1, XPR1, YAF2, ZBTB16, ZBTB20, ZC3H12D, ZC3H3, ZCCHC14, ZDHHC14, ZFAND5, ZFP36L2, ZMAT1, ZMIZ1, ZMYND11, ZMYND8, ZNF117, ZNF189, ZNF562, ZNF703, ZNF706, ZNF846

Column: NIHMS1835045-supplement-Supp_table_40.xlsx-PVneg_control-Gene
Genes (304): ABAT, ABCA10, ABCC5, ABTB3, ACYP2, ADAM10, ADAM17, ADAMTS10, ADCY9, AFF1, AHDC1, AKAP13, ALCAM, ANKRD11, ANKRD22, ANKRD28, ANKRD44, ANKS1A, ANO2, ANXA1, APOBEC3A, ARHGAP12, ARHGAP17, ARHGEF6, ARID5B, ARRDC2, ARRDC3, ARRDC5, ATF3, ATF6, ATP10A, ATXN1, BANP, BLTP1, CBLB, CCDC30, CD1C, CD1D, CD22, CD74, CD83, CDK17, CELF2, CEP120, CHID1, CHKA, CIITA, CLEC4E, CNTRL, COL8A1, CPM, CREBRF, CYP27A1, CYTIP, DAPK1, DAPP1, DDX60, DHRS9, DHRSX, DICER1, DIP2A, DIP2B, DLGAP2, DOCK5, DPEP2, DUSP18, EBF1, EFCAB13, EGR1, EGR2, EIF4E3, ELMO1, ENGASE, ETS2, FBRSL1, FCHSD2, FCN1, FGL2, FOS, FOSB, FOXN3, FRAT1, FYN, GAB1, GABPB2, GALNT2, GARNL3, GBP1, GBP2, GBP5, GCH1, GCNT1, GLCCI1, GLUL, GNAS, GRB10, GRK3, HBP1, HERC3, HGF, HLA-DPB1, HLA-DQB2, HLA-DRA, HNRNPU, HORMAD1, HP1BP3, IER2, IFI44, IFIH1, IFIT2, IFIT3, IGF1R, IL13RA1, IL15, IMMP2L, INPP5A, INSR, IQCN, IRF2BP2, ISG20, ITGAX, ITPK1, ITPR1, JAK1, JAK2, JUN, KAT6A, KCNT2, KCTD3, KDM4B, KIAA0513, KIF16B, KIF1B, KLF2, KLF4, KLF6, KLF7, KLF9, KLHL24, KLHL6, KMT2A, L3MBTL4, LEPR, LEPROTL1, LMF1, LONRF1, LPAR2, LRRC37B, MAD1L1, MAN2A1, MAP4K3, MBNL2, MEGF9, MFSD1, MIB2, MITF, MLLT6, MMP24OS, MS4A14, MX1, MXI1, MYCBP2, MYO1E, MYOF, N4BP2L1, NBPF14, NBPF26, NCF1, NCOA2, NHSL1, NLRP1, NLRP3, NOTCH2, NOX4, NPIPB4, NPIPB5, NUB1, OAS2, OGA, OGFRL1, OSBPL3, P2RX7, PACS2, PAPOLG, PARP4, PDE3B, PDGFB, PDGFC, PDK4, PECAM1, PELI2, PER1, PHLPP1, PICALM, PIEZO1, PIWIL4, PLA2G4C, PLA2G7, PLCB1, PLXNB2, PML, PPP2R2A, PRELID2, PRKCH, PRRC2C, PSMA1, PSME4, PSTPIP2, RANBP17, RAPGEF2, RASSF3, REPS2, RERE, RFX3, RGCC, RGS12, RIN3, RIPK2, RNF115, RNF213, RSAD2, S100Z, SAMD9L, SAP25, SARAF, SDCCAG8, SERPINF2, SERTAD2, SGK1, SGMS1, SIRT1, SLC15A2, SLC19A2, SLC44A2, SLC4A8, SLFN12L, SMAD3, SMAD4, SMAP2, SMARCA2, SMARCC1, SMCHD1, SNRNP70, SNX10, SNX30, SOAT1, SORL1, SORT1, SPATC1, SRC, SRGAP1, SRGAP2, SRGAP2B, SRRM2, STAT1, STK24, STYXL1, SUPT3H, TBC1D22A, TBC1D8, TBL1X, TBXAS1, TCF7L2, TDRD7, TENT4A, TESK2, TEX14, TLR5, TM6SF1, TRAF3IP3, TRIM22, TSC22D3, TUT4, TUT7, TXN, TXNIP, UBALD2, ULK1, USP24, USP40, VPS13C, VSIR, WARS1, WASF2, WASHC2A, WBP4, WDFY1, WDR27, WDR48, WWC3, XAF1, XG, XYLT1, ZC3H12C, ZC3H12D, ZCCHC14, ZFAND5, ZHX2, ZMAT1, ZMIZ1, ZMYND8, ZNF117, ZNF263, ZNF846

Column: NIHMS1835045-supplement-Supp_table_40.xlsx-RBM20_control-Gene
Genes (104): ABAT, ADAMTS10, AHDC1, AKR1B1, ALDH2, ARHGAP12, ARHGEF10L, ARRDC2, ARRDC3, AZI2, B3GNT5, CCNH, CD1C, CEBPD, CELF2, CFH, CHPT1, CLEC4E, CPM, CPSF6, CSGALNACT1, CYTIP, DDIT4, ELL2, ELMO1, ENGASE, ETS2, FGD4, FGL2, FOS, FOSB, FRAT1, FYN, GAB1, GARNL3, GLIS3, GRB10, GRK3, HBA1, HBA2, HBB, HCLS1, HERPUD1, HLA-DQB2, HLA-DRA, IGF2BP2, IMMP2L, INPP5A, INSR, ISG20, KLF2, KLF4, KLF7, KLHL6, LENG8, LONRF1, MAN1A1, MITF, MMP24OS, MS4A14, NHSL1, NUDT16, PAPOLG, PCTP, PDE3B, PDGFB, PDGFC, PDK4, PER1, PHLPP1, PICALM, PIWIL4, PPP2R5A, PRKCE, PSMA1, PSTPIP2, RALGPS2, RHOB, RHOBTB3, SARAF, SECISBP2L, SESN1, SIRT5, SLC19A2, SMAP2, SORT1, SRGAP1, SRGAP2, SRGAP2B, SSBP2, TAGLN, TAMALIN, TARS3, TBXAS1, TIMD4, TLR5, TMEM255B, TSC22D3, TXNIP, USP24, VENTX, VSIR, ZFAND5, ZNF846

Column: NIHMS1835045-supplement-Supp_table_40.xlsx-TTN_control-Gene
Genes (469): AAMDC, ABAT, ABLIM2, ABTB3, ACACB, ACOT11, ACSS3, ACTC1, ACVR2B, ACYP2, ADAM17, ADAMTS10, ADCY9, ADGRG6, AGAP1, AHDC1, AHNAK, AKAP13, ALDH2, ALOX15B, ANKAR, ANKRA2, ANKRD46, ANKS1A, ANO2, ANTXR1, ANXA4, APH1B, ARHGAP12, ARHGEF10L, ARID1B, ARL14EP, ARL17B, ARRDC2, ARRDC3, ARRDC5, ASCC1, ATF6, ATOSA, ATP2B4, AUH, BACH2, BCAS3, BNIP3L, BROX, C5, C9orf153, CA8, CACNB4, CALCR, CALCRL, CASK, CAT, CCDC122, CCDC146, CCDC60, CCND3, CCNY, CD163L1, CD53, CD99, CEACAM4, CEBPD, CELF2, CEP120, CEP126, CEP350, CERS6, CFAP70, CHID1, CHKA, CHPT1, CKB, CLEC4E, CNNM2, CNRIP1, CNTRL, COL14A1, COL9A2, COX19, CPD, CPM, CPQ, CPSF6, CREB3L2, CRISPLD2, CRTC1, CSF1R, CSGALNACT1, CSRP3, CTBP2, CTDSPL, CTPS2, CTTNBP2, DAAM1, DAPK1, DCK, DEPTOR, DES, DICER1, DIP2B, DIP2C, DLGAP2, DOCK11, DOCK5, DPEP2, DTNA, DTX2, DUSP18, EBF4, EEF1A2, EFCAB13, ELL2, ELMO1, ENGASE, ENSA, EPB41L5, ERI3, ETFB, EVA1C, FAM111A, FAM117B, FAM153A, FAM174B, FAM177B, FAM185A, FAM216A, FAM241A, FAM78A, FAR2, FBXO32, FBXO33, FCGR2B, FGD2, FHIT, FKBP5, FMN1, FOXN3, FOXO1, FRAT1, FYN, GAB1, GALNT2, GAREM1, GARNL3, GCLC, GCNT1, GFOD1, GKAP1, GLCCI1, GLIS3, GNAQ, GNAS, GNB5, GOLIM4, GPCPD1, GPR132, GRB10, GREB1, GRK3, HBA2, HBP1, HCLS1, HECTD4, HERC3, HGF, HGSNAT, HLA-DPB1, HNRNPUL1, HOXB3, HP1BP3, HS3ST3B1, HTRA1, IGF1R, IGSF21, IKZF2, IL15, IL6ST, IMMP2L, ING5, INPP5A, INSR, INTS10, IQCJ-SCHIP1, IRF3, ISCA1, ISG20, ITM2B, ITPK1, JADE2, JAK1, JAZF1, JMY, KAT2B, KAT6A, KATNAL2, KCNMB1, KCTD3, KDM4B, KIZ, KLF7, KLF9, KLHL24, KLHL8, KRCC1, LDLRAD4, LEPR, LEPROTL1, LHFPL6, LIMD1, LMOD2, LONRF1, LRRK1, LRRK2, LTBP2, MACROD1, MAN1A1, MAN2A1, MAP1LC3B, MAP3K6, MB, MBNL2, MDGA1, MED13L, MEGF9, MGST3, MLLT6, MRC1, MRPL41, MS4A14, MS4A4A, MS4A4E, MSRB2, MTURN, MXD4, MXI1, MYL2, MYOZ2, N4BP2L1, NAALADL2, NBEA, NBPF26, NCK2, NCKIPSD, NCOA3, NCOA4, NEK7, NFATC1, NHSL1, NIPSNAP3B, NLRP1, NMNAT3, NMT2, NOC3L, NOTCH2, NPHP4, NPPA, NREP, NRIP1, NT5DC1, NUB1, NUDT16, OGFRL1, P2RY12, P2RY13, PALD1, PAPOLG, PARP10, PARP16, PARP4, PARVA, PATZ1, PCBP3, PCID2, PCTP, PCYOX1L, PDE3B, PDE4D, PDGFB, PDGFC, PDK4, PDLIM1, PDLIM3, PECAM1, PELI2, PER1, PHLPP1, PHYH, PIAS2, PICALM, PIEZO1, PIK3IP1, PIP5K1B, PIWIL4, PKP2, PLCB1, PLEKHA1, PMS1, PPARGC1B, PPCDC, PPFIBP2, PPM1K, PPP2R2D, PRELID2, PRIMPOL, PRKAB1, PRKAR2B, PRKCE, PRKCH, PROCA1, PRSS23, PRUNE2, PSMA1, PSME4, PSMG4, PSTPIP2, PTPRM, PYROXD2, RAB11FIP3, RABL2A, RAI1, RALGPS2, RANBP17, RASAL2, RBM48, RCSD1, RERE, RETREG1, RGP1, RHOBTB3, RIN3, RNF146, RNF6, ROBO4, ROCK1, RPH3AL, RPS6KA2, RSRP1, RTN4RL1, RUNX2, RYBP, S100A1, SAP25, SARAF, SERPINI2, SESN1, SFXN5, SGMS1, SHMT1, SIRT1, SIRT5, SKI, SLC15A2, SLC19A2, SLC22A23, SLC35D2, SLC35E3, SLC35E4, SLCO3A1, SLITRK4, SMAD3, SMAP2, SMARCA2, SMIM3, SMPX, SMYD2, SMYD4, SNCAIP, SNED1, SNRNP70, SNX10, SNX25, SOAT1, SOD1, SORT1, SP4, SPATA9, SPATC1, SPATS2L, SPMIP4, SRGAP1, SRGAP2, SRGAP2B, SRGAP2C, SRSF12, SSBP2, ST6GAL1, STARD9, STK24, STK38, SUPT3H, SUSD6, SYCP3, TAF4B, TARS3, TBC1D15, TBXAS1, TCAP, TCF7L1, TCP11L2, TDRD10, TDRD7, TESK2, TFCP2L1, THOC3, THRA, THRB, TLR5, TM6SF1, TMC7, TMEM255B, TMEM64, TPK1, TPM1, TPTEP2-CSNK1E, TRAF5, TRIM22, TRIM7, TRMT1L, TRPC1, TSC22D3, TSGA10, TSHR, TUT7, TXNIP, UBALD2, UBL3, UBTD2, ULK1, USP24, UST, UTRN, VENTX, VNN1, WASF2, WASHC2A, WDR27, WDR41, WFS1, WLS, WNT2B, WNT5B, WWC3, XG, XPR1, XYLT1, YPEL2, YPEL5, ZBTB16, ZC3H12D, ZC3H6, ZCCHC14, ZDHHC14, ZFAND5, ZFP14, ZMAT1, ZMIZ1, ZMYND11, ZNF117, ZNF14, ZNF175, ZNF189, ZNF263, ZNF345, ZNF559-ZNF177, ZNF627, ZNF630, ZNF706, ZNF846

Column: NIHMS1835045-supplement-Supp_table_35_6.xlsx-control_PKP2-Gene
Genes (13): ADAMTS9, ADGRG3, APOD, CCL2, CCL21, CD63, CRIP2, CRISPLD2, HES1, LRP4, TGM2, TM4SF1, TPPP3

Column: NIHMS1835045-supplement-Supp_table_35_6.xlsx-control_PVneg-Gene
Genes (8): ADAMTS4, APOD, CCL21, CRISPLD2, HES1, SLC2A3, TGM2, TPPP3

Column: NIHMS1835045-supplement-Supp_table_35_6.xlsx-control_TTN-Gene
Genes (17): ADAMTS4, ADAMTS9, ADGRG3, AKAP12, APOD, CCL21, CD63, CRISPLD2, GAS7, GFPT2, RGS16, SEMA3A, SPDYE2, SPSB1, TGM2, TM4SF1, TPPP3

Column: NIHMS1835045-supplement-Supp_table_12_13.xlsx-control_LMNA-Gene
Genes (152): A2M, ABCA6, ABRA, ACSS2, ACTB, ADAMTS1, ADAMTS15, ADAMTS7, ADH1B, ADRB2, ANKRD13A, APEX1, APOD, ART3, ASB10, B3GALT2, C3, CACNA1E, CCDC85A, CCL2, CCN1, CDC37, CDCA7L, CEP85L, CFD, CHL1, CNN2, CNTNAP3, COG5, CORIN, CORO6, CRIP2, CSRP3, CYP4V2, DCN, DOP1B, DPYD, EFEMP1, ETS1, ETV6, FBN2, FGF12, FHIP1A, FHL2, FLT3, FSD2, G0S2, GPD2, GPR22, GPX3, GRXCR2, H1-0, H2BC21, HCFC1R1, HEATR5B, HECW2, HEY2, HIVEP3, HRH2, HSPB1, HSPB7, IDH2, IL1RAPL1, KCNJ5, KIAA1143, KIF22, KIFC3, KLKB1, KMT5A, LCLAT1, LHFPL6, LPCAT4, LRP1, LRP4, LRRC14B, LZTFL1, MAPKAPK3, MEF2C, MGAT4C, MID1IP1, MTA1, MYL6, MYOCD, NES, NREP, NRP1, NXN, PARM1, PCOLCE, PDE1C, PDGFRB, PFKFB3, PHACTR3, PHTF2, PITPNM2, PKIA, PKP4, PLA2G2A, PLEKHA5, PLN, POLR2I, PPARGC1B, PPP1R13L, PPP1R1A, PPP1R1C, PRELID2, PTDSS1, PTP4A3, RAPGEF4, RASSF3, RBFOX1, RCAN1, RGS3, RPL12, RRAD, SBK1, SCN9A, SDK1, SELENBP1, SELENOM, SGIP1, SH3KBP1, SH3RF2, SLC12A7, SLC35F1, SMC2, SMYD1, SPHKAP, SRSF10, STRIP2, STXBP6, SYNM, TBX20, TEAD2, TINAGL1, TLL2, TLN2, TMEM178B, TMEM220, TMEM38A, TMEM65, TNFRSF12A, TNIK, TOGARAM2, TOX, TPM2, TRIQK, TRPC4, VIPR2, VPS35, XRCC4, ZNF714

Column: NIHMS1835045-supplement-Supp_table_12_13.xlsx-control_PKP2-Gene
Genes (8): CPNE5, HIVEP3, PPP1R1C, SLC4A3, SRSF10, STRIP2, SUSD4, TOGARAM2

Column: NIHMS1835045-supplement-Supp_table_12_13.xlsx-control_RBM20-Gene
Genes (62): ADAMTS6, ANGPT1, ANKRD18A, BHLHE40, BZW2, C10orf71, CCDC85A, CCL2, CDCA2, CEP85L, CHL1, CHST9, CNTNAP3, CNTNAP3B, COL6A2, CORIN, CORO6, CPS1, EXPH5, FGF12, G0S2, GALNTL6, GJA1, GRXCR2, HCFC1R1, HEATR5B, HRH2, IDH2, LHFPL6, LRRC14B, LRRTM4, MAGIX, MARCHF11, MCTP2, MYO1E, NFE2L3, NKAPL, NRP1, PARM1, PHACTR3, PID1, PLK2, PLN, POLM, PPP1R12B, PPP1R1C, PRELID2, RALYL, RNF207, SCUBE3, SIAH1, SLC35F1, SPHKAP, STEAP2, STRIP2, SUOX, TLL2, TMEM220, TRPC4, TSPEAR, VIPR2, ZMAT4

Column: NIHMS1835045-supplement-Supp_table_12_13.xlsx-control_TTN-Gene
Genes (113): A2M, ABHD14B, ADAMTS6, ADH1B, ADRB1, AGBL3, ANGPT1, ANKRD18A, APOD, B3GALT2, B3GAT2, BEST3, BHLHE40, BMP7, C1R, CA1, CACNB2, CCBE1, CCDC179, CCDC85A, CCL2, CEP85L, CFD, CHL1, CHRDL2, CITED2, CLEC2D, CNTN5, CNTNAP3, COL6A2, CORIN, CREB3L1, CSGALNACT1, CYGB, DISC1, DNAH11, DYRK3, EDA, EDARADD, ENOX1, ETV6, EVA1A, FABP4, FAM43A, FGF12, FKBP7, G0S2, GADL1, GALNTL6, GEM, GP1BA, GRM8, GRXCR2, HCFC1R1, HEATR5B, HRH2, HTR4, ID3, IDH2, IQGAP2, ISOC1, KBTBD11, KIF22, KNG1, LDHA, LPCAT4, LRP1, LRP4, LRRC14B, LRRTM4, MARCHF11, MGST1, MPPED2, MYL6, NCALD, NFE2L3, NKX2-5, NR4A3, NRP1, NUDT4, OSBPL3, PHACTR3, PLA2G2A, PLP2, PPP1R1C, PRELID2, RNF122, SBK1, SCUBE3, SELENBP1, SEMA3A, SH3RF2, SLC1A2, SLC35F1, SLIT3, SMIM26, SORCS1, SPHKAP, STEAP1B, STEAP2, SYT2, TBX20, TESC, TLL2, TLN2, TMEM220, TRIQK, TRPC4, TSHR, VIPR2, ZMAT4, ZNF385B, ZNF565

Column: NIHMS1835045-supplement-Supp_table_59_1.xlsx-control_LMNA-Gene
Genes (34): ADAMTS19, ADAMTS4, ADH1B, ATP6V0A2, BHLHE40, C3, C7, CCL2, CFD, CNTNAP2, FAM184A, FGF7, GPC5, HGF, KAZN, LRP4, LRRC2, MT-ATP6, MT-CO1, MT-CO2, MT-CO3, MT-CYB, MT-ND1, MT-ND3, MT-ND4, NAV3, PLA2G2A, PLCXD3, PPL, PRICKLE1, PTGFR, SLC1A2, SOCS3, TIE1

Column: NIHMS1835045-supplement-Supp_table_59_1.xlsx-control_PKP2-Gene
Genes (10): CCL2, GPC5, ID2, LRP4, MT-ATP6, MT-CO1, PLA2G2A, PLCXD3, RARRES1, RYR2

Column: NIHMS1835045-supplement-Supp_table_59_1.xlsx-control_RBM20-Gene
Genes (28): ABCB11, ADH1B, CACNA2D3, CATSPERB, CCL2, CHRM2, FAM184A, FBLIM1, FGF7, GNA14, KAZN, LDLR, LSAMP, ME1, MT-CO1, MT-CO3, MT-CYB, MT-ND1, MT-ND3, MT-ND4, NAV3, OPCML, PLA2G2A, PPL, PTGFR, RARRES1, SLC1A2, STAC

Column: NIHMS1835045-supplement-Supp_table_28_9.xlsx-control_LMNA-Gene
Genes (54): ACE2, ADAMTS4, ADAMTS9, ADH1B, APOD, B3GAT2, BMX, BSG, C1R, CCL2, CFD, CNTN6, FAM43A, FGF12, GABBR2, GPX3, GRIN3A, HSPB1, IFITM2, IFITM3, IGFBP6, ISG15, ISYNA1, JUNB, LRP4, MAFF, MEF2C, MPPED2, MT-ND2, NAV1, NGF, PDE10A, PFN1, PLA2G2A, PLN, PTP4A3, PTPRJ, RASD1, RHOC, RPL13A, RPL3, RPLP2, RPS17, RPS18, RYR2, SERPING1, SLC25A6, SLC2A3, SOCS3, SSTR2, TNNT2, TUBB, USP39, ZFAND2B

Column: NIHMS1835045-supplement-Supp_table_28_9.xlsx-control_PKP2-Gene
Genes (46): ADAMTS1, ADAMTS9, ANGPT2, ANKRD1, APOD, AQP7, BHLHE40, BMX, C1R, CCL2, CFD, EIF5A, ENPEP, FGF12, G0S2, GADD45B, GATM, GPAT2, GPX3, HEYL, ISG15, LRP4, MT1A, MYBPC3, MYH7, NGF, PDGFRB, PFN1, PLA2G2A, PLN, PTP4A3, RGL3, RHOC, RPL13A, RPLP0, RPLP2, RPS18, RYR2, SGCD, SH2D3C, SLC2A3, SSTR2, ST3GAL5, TNNT2, TOB1, TUBB

Column: NIHMS1835045-supplement-Supp_table_28_9.xlsx-control_RBM20-Gene
Genes (28): ADAMTS1, ADAMTS9, APOD, CCL2, CXCL10, CXCR4, FAM43A, G0S2, GABBR2, GADD45B, GPX3, GRIN3A, HSPB1, IFITM2, ISG15, JUNB, KANK3, LRP4, MEST, NGF, PLA2G2A, PTP4A3, RPL13A, SH2D3C, SLC2A3, SSTR2, ST3GAL5, TUBB

Column: NIHMS1835045-supplement-Supp_table_28_9.xlsx-control_TTN-Gene
Genes (96): ACTA2, ADAMTS1, ADAMTS4, ADAMTS9, ADH1B, ADIRF, ANGPT2, ATF6B, ATP1B3, BHLHE40, BMX, BSG, C1R, C1S, C7, CCL2, CD44, CFD, COL1A1, COX7A2, COXFA4L2, CRISPLD2, CSRP1, CXCL10, DDIT4, DUSP1, EIF5A, ENPEP, FAM43A, G0S2, GABBR2, GPAT2, GPX3, GRXCR2, HNRNPH2, HSPB1, IFI27, IFIT3, IFITM2, IFITM3, IGFBP5, ISG15, ISYNA1, JUNB, KCNJ8, LDHA, LINGO1, LRP4, MT1M, MT2A, NAA30, NAV1, NGF, NPC2, NR4A1, OAZ2, OSMR, P4HB, PDE10A, PFN1, PITPNC1, PLA2G2A, PLN, PPP1R14A, PTMA, PTP4A3, RASD1, RASSF1, RHOC, RPL13A, RPL27A, RPL3, RPL34, RPLP2, RPS14, RPS17, S100A6, SELENOM, SLC2A3, SLC2A4, SNRPD2, SOCS3, SPDYE2, SRGN, SSTR2, ST3GAL5, TAGLN, TAGLN2, TIMP1, TINAGL1, TOB1, TP53I11, TPI1, TPM2, TUBB, WDR45

Column: NIHMS1835045-supplement-Supp_table_62.xlsx-control_LMNA-Gene
Genes (96): ACACA, ACLY, ACSS2, ACTN1, AGPAT2, AK4, AKR1A1, ANGPTL4, ANGPTL8, ANKRD30A, APOL6, ATP5MG, BCR, BIN1, C14orf180, C7, C8orf34, CABYR, CALB2, CAP2, CCND1, CDC42EP4, CKMT2, CLNK, DTNA, EFNB1, EGFLAM, ESRRG, FADS3, FASN, G0S2, GPI, HACD2, HSPA12A, IDH2, IER2, IGF1, IGFBP4, ITIH5, KANK4, KIFC3, KIRREL1, KNG1, LBP, LRP1, MAGI1, MAP3K8, MAPKAPK3, MCAM, ME1, MEST, MGAT3, MGLL, MID1IP1, MITF, MKRN3, MYL6, NTRK3, NUPR1, OLFM2, OSBPL1A, OSMR, PCBP3, PIM1, PIM3, PLEKHG6, PLIN4, POLN, POR, PRICKLE1, PTPN3, PTX3, RALYL, RASD1, RPL13A, RPLP2, RPS18, RSU1, RTN4RL1, SAA1, SEPTIN9, SERPINH1, SLC1A3, SLC4A4, SNCG, SNRPD2, SNTB1, SREBF1, STOX1, TECR, THRSP, TKT, TNNT2, TNS3, TSPAN15, VSTM4

Column: NIHMS1835045-supplement-Supp_table_62.xlsx-control_PKP2-Gene
Genes (59): ABCD2, ACACA, ACTN1, ADCY5, AIFM2, AK4, ANGPTL8, ANXA11, ARHGEF40, BCR, CALB2, CAP2, CAVIN3, CISH, CRACR2B, DAB2IP, DGAT2, DHDDS, DLC1, DTNA, FADS3, G0S2, HACD2, HES1, HIPK2, HK1, HPSE2, HSPA12A, IDH2, ITGA7, ITPK1, KIFC3, LBP, LDHA, LRP1, MAP3K19, MCAM, ME1, MEST, MGLL, MPC1, MRAS, OSBPL1A, PDXK, PIM1, PIM3, PRICKLE1, RPLP2, RTN4RL1, SAA1, SEPTIN9, SERPINH1, SNTB1, SREBF1, TENM4, THRSP, TKT, TSPAN3, TSPO

Column: NIHMS1835045-supplement-Supp_table_62.xlsx-control_PVneg-Gene
Genes (8): BLVRB, CEACAM1, DHDDS, DTNA, RYR2, SAA1, SEPTIN9, TALDO1

Column: NIHMS1835045-supplement-Supp_table_44_24.xlsx-control_LMNA-Gene
Genes (49): ASAP2, CC2D2B, CCDC43, CCL18, CCL2, CCL8, CCR1, CD14, CD44, CFAP96, CHST15, CLEC7A, CR1, CTSA, ELAVL4, ENTPD1, FAM107B, FCGBP, FPR1, FPR3, GLIPR2, HDAC10, HIF1A, HPSE, IL7, ISOC2, JAKMIP2, LGMN, LILRA6, LILRB2, LMNA, MAP3K9, MB21D2, NCKAP5, NEURL2, PAQR3, PCK2, PLAU, PLAUR, PLTP, PPARD, RND3, RNF150, ROBO1, S100A9, TLCD2, TNFSF10, TUBG2, ZKSCAN4

Column: NIHMS1835045-supplement-Supp_table_44_24.xlsx-control_PKP2-Gene
Genes (81): ABLIM3, ARMC2, ATF5, ATRNL1, BCL3, BIRC7, C6orf62, CCL18, CCL2, CCL8, CCR1, CD14, CD200R1, CD44, CD55, CDC7, CHST15, CIITA, CLEC7A, CR1, CRHBP, CTSC, CTSL, DAB2, DSTYK, DTNB, DZIP1L, EEPD1, ELAVL4, ENPP2, EPAS1, EPB41L3, FAM107B, FAM20A, FBN2, FPR1, FPR3, GBP1, GIMAP7, GPR155, HIF1A, HIVEP1, HS3ST2, IGSF6, IL7, ISOC2, KIFC3, LGMN, LILRB2, LITAF, LXN, MIPOL1, MSR1, NAIP, NCKAP5, NRP1, PAQR3, PCED1B, PIM3, PLAU, PLTP, PLXDC1, PNP, PPARD, PRKAR1A, PTPRE, RAB11FIP1, RANBP3, ROR1, S100A9, SEL1L3, SH3RF3, SLC16A10, SLFN5, ST8SIA4, TBC1D9, TGFBI, VCAN, ZEB2, ZFP36L1, ZNF528

Column: NIHMS1835045-supplement-Supp_table_44_24.xlsx-control_PVneg-Gene
Genes (10): CCL18, CCL2, CCL8, CHST15, FPR1, JAM3, NCKAP5, NEURL2, PAQR3, TLCD2

Column: NIHMS1835045-supplement-Supp_table_44_24.xlsx-control_RBM20-Gene
Genes (6): CCL2, CCL8, CR1, CXCL10, FCGBP, IFIT1

Column: NIHMS1835045-supplement-Supp_table_44_24.xlsx-control_TTN-Gene
Genes (46): ABLIM3, ADGRE2, ARL4C, BASP1, BAZ1A, BIRC7, C7, CCL18, CCL2, CCL8, CCR1, CEMIP2, CHST15, CR1, CTSB, CTSL, CXCL10, DOCK10, ELAVL4, EPAS1, EXT1, FAM20A, FAM234B, FPR3, GBP1, HIF1A, HS3ST2, IL7, ITGA4, KIAA1143, LGMN, LILRB2, LONRF3, MB21D2, NAMPT, NCKAP5, NEURL2, PLAU, PLTP, PLXDC1, SH3RF3, SLC2A3, SRGN, TFRC, THBS1, TNFSF10
